Paper: PMC5418865
Source: Rummagene, which extracts columns of genes from supplementary tables. Genes are given as human symbols even where the study used another organism, and not in the table's order.

Column: 12864_2017_Article_3728.nxml--Gene
Genes (5): ACSL1 IGFBP5 IGFBP7 PCNA PLIN2

Column: 12864_2017_3728_MOESM4_ESM.xlsx-Proliferation_of_cells-Proliferation_of_cells
Caption: production, glucose and lipid metabolism were revealed by IPA analyses (Additional files 3 and **4**)  List of genes from the highlighted biological functions associated with the differentiation phase of adipogenesis determined by IPA software. (XLSX 47 kb)
Genes (158): ABCC2 ABCC5 AEBP1 AGRN AKR1B1 ANGPT1 ANGPT2 ANGPTL4 ANXA1 ANXA2 ATF2 ATF3 ATMIN ATP5PB ATP6V0E2 B4GALT1 BCL2L1 BRINP3 CAPNS1 CAPRIN2 CASK CAST CBX7 CCNG1 CCR5 CD248 CD9 CDKN1A CDKN1B CDKN2B CFTR CGREF1 CHRNA7 CLDN15 COMT CRIP2 CRIP3 CXCL14 CXCR4 CYBB CYP1B1 CYSLTR2 DBI DBN1 DCHS1 DCN DDX5 DEGS1 DGKZ DKK3 DNER EIF4EBP2 ENO1 EP300 EPB41L3 EPHX2 F12 F3 FABP3 FABP4 FABP7 FAH FBN2 FBXO2 FGF1 FGF7 FGL2 FN1 FOXO3 FSCN1 GLA GLDC GLUL GPC1 GPI GPNMB GPX1 GREM1 GRID2 HBEGF HES5 HEXB HGF HGFAC HK1 HMX2 HSP90B1 HTATIP2 ID1 ID2 IDH2 IFI30 IGFBP4 IGFBP7 INHA ITGA3 KCNMA1 KEAP1 KRT10 KRT17 LIMA1 LIMS1 LIPA MAML1 MAPK10 MBP MIF MMP2 MTCP1 MYCBP MYH10 MYL2 NDRG1 NR0B1 NTN3 NUCB2 PDGFC PGK1 PIK3R1 PIK3R3 PITPNA PLAAT4 PLEKHA2 PLIN2 PMP22 POR POSTN PSAP PTGS2 PTP4A3 PTX3 RBP1 REL RERG ROBO1 S100A11 SDR16C5 SERPINH1 SIGLEC1 SLC2A1 SOX9 SPARC STMN3 TAGLN TCIRG1 TFAP2A TFRC TGM2 THBS1 TIMP2 TNFAIP6 TOB2 TPM1 TRIB1 TSPAN3 WNT11 XBP1 ZFP36L2

Column: 12864_2017_3728_MOESM4_ESM.xlsx-Proliferation_of_cells-Unnamed_1
Genes (247): ABCC2 ABCC5 ABL2 ACSL6 ADAMTS2 AEBP1 AGRN AKR1B1 AKT3 ANGPT1 ANGPT2 ANGPTL4 ANXA1 ANXA2 APOH ATF2 ATF3 ATF4 ATF5 ATMIN ATP5PB ATP6V0A2 ATP6V0E2 B4GALT1 BCAT1 BCL2L1 BCL6B BRINP3 CAPNS1 CAPRIN2 CASK CASP8 CAST CBR1 CBX7 CCN4 CCNG1 CCR5 CD247 CD248 CD9 CDKN1A CDKN1B CDKN1C CDKN2B CEBPA CFTR CGREF1 CHRNA7 CLDN15 COL18A1 COL4A1 COMT CRIP1 CRIP2 CRIP3 CXCL14 CXCR4 CYBB CYP1B1 CYSLTR2 DBI DBN1 DCBLD2 DCHS1 DCN DCX DDX5 DEGS1 DENND2B DGKZ DKK3 DNER EGR3 EIF4EBP2 EMILIN1 ENO1 ENPP2 EP300 EPB41L3 EPHX2 EXOSC9 F12 F2RL1 F3 FABP1 FABP3 FABP4 FABP6 FABP7 FAH FBN2 FBXO2 FGF1 FGF7 FGL2 FHL1 FKBP5 FN1 FOXO3 FSCN1 GADD45A GCLC GLA GLDC GLUL GP2 GPC1 GPI GPNMB GPX1 GREM1 GRID2 GUCA2A HBEGF HBP1 HES5 HEXB HGF HGFAC HK1 HMX2 HSP90B1 HTATIP2 HTRA1 ID2 IDH2 IFI30 IGFBP4 IGFBP7 INHA IRX5 ITGA3 KCNA3 KCNMA1 KEAP1 KLF11 KLF15 KRT10 KRT14 KRT17 KRT19 LAMA4 LIMA1 LIMS1 LIPA LOX LTBP4 MAML1 MAPK10 MBP MCAM MDK MIF MMP2 MTCP1 MTTP MYCBP MYH10 MYL2 NCF2 NDRG1 NHERF1 NQO1 NR0B1 NTN3 NUCB2 P4HA2 PAK1 PDCD4 PDE3A PDGFC PDK1 PGK1 PIK3R1 PIK3R2 PIK3R3 PITPNA PLAAT4 PLEKHA2 PLIN2 PMP22 POR POSTN PPAT PRKAB1 PRKCA PROX1 PSAP PTGS2 PTP4A3 PTPMT1 PTPRK PTX3 RASD1 RBP1 REL REM2 RERG RGS5 RHOBTB2 RND3 ROBO1 S100A11 SDC2 SDR16C5 SERPINH1 SIGLEC1 SIX1 SIX2 SLC22A1 SLC25A5 SLC2A1 SLC7A11 SOX13 SOX9 SPARC SPDEF SPDYA SSBP3 STMN1 STMN3 SURF1 TACC1 TAGLN TCIRG1 TFAP2A TFRC TGM2 THBS1 TIMP2 TLE5 TNFAIP6 TNFRSF10A TOB2 TOP1MT TPM1 TRIB1 TSC2 TSPAN3 TTPA UCHL1 VEGFA WNT11 XBP1 ZFP36L2 ZP3

Column: 12864_2017_3728_MOESM4_ESM.xlsx-Proliferation_connective_tissue-Proliferation_connective_tissue_cell
Genes (44): AEBP1 ANXA2 ATF2 ATF3 BCL2L1 CAPNS1 CASK CBX7 CCNG1 CDKN1A CDKN1B CDKN2B DCN DDX5 EP300 FGF1 FGF7 FN1 GPI GREM1 HBEGF HGF ID1 ID2 IDH2 IFI30 IGFBP4 IGFBP7 KCNMA1 KRT10 KRT17 LIMA1 MIF MMP2 PDGFC PGK1 PITPNA POSTN PTGS2 REL S100A11 SDR16C5 SPARC TPM1

Column: 12864_2017_3728_MOESM4_ESM.xlsx-Proliferation_connective_tissue-Unnamed_1
Genes (60): AEBP1 AKT3 ANXA2 ATF2 ATF3 ATF4 BCL2L1 CAPNS1 CASK CBX7 CCN4 CCNG1 CDKN1A CDKN1B CDKN1C CDKN2B CEBPA DCN DDX5 EP300 F2RL1 FGF1 FGF7 FN1 GADD45A GPI GREM1 HBEGF HGF ID2 IDH2 IFI30 IGFBP4 IGFBP7 KCNMA1 KRT10 KRT17 LIMA1 LOX MIF MMP2 PDGFC PGK1 PITPNA POSTN PPAT PRKCA PTGS2 PTPRK RASD1 REL S100A11 SDR16C5 SLC7A11 SPARC TACC1 TNFRSF10A TOP1MT TPM1 TSC2

Column: 12864_2017_3728_MOESM4_ESM.xlsx-Transport_of_molecules-Transport_of_molecules
Genes (78): ABCC2 ABCC5 ACADL ACSL1 ADGRL2 AGAP3 ANGPT1 ANGPT2 ANXA1 ANXA2 ANXA6 ATF3 B4GALT1 CASK CATSPER1 CCR5 CDK16 CDKN1B CFTR CHRNA7 CISD1 CRAT CROT CYP7A1 DGAT1 DPYSL2 EP300 EPHX1 FABP3 FABP4 FABP7 FGF1 FGF14 FGF7 FLVCR1 FN1 FOXO3 GLUL GOSR1 GRID2 HGF HK2 HMX2 ID1 KCNMA1 KCNT1 KRT20 MAL MBP MIF MYO6 NPTX1 NUCB2 PIK3R1 PITPNA PITPNC1 PLIN2 PSAP PTGS2 RAB11A RAB27B RBP1 SEC61B SLC1A4 SLC28A3 SLC2A1 SLC2A3 SLC35A2 SLC4A4 SNX4 SORT1 STX1A SYTL4 TCIRG1 TFRC THBS1 TRIB3 YWHAZ

Column: 12864_2017_3728_MOESM4_ESM.xlsx-Transport_of_molecules-Unnamed_1
Genes (137): ABCA1 ABCC2 ABCC5 ACADL ACADS ACSL1 ACSL6 ADGRL2 AGAP3 AKT3 ANGPT1 ANGPT2 ANK1 ANXA1 ANXA2 ANXA6 APOC1 APOH AQP3 ARL2 ATF3 ATP6V1B2 B4GALT1 CARTPT CASK CATSPER1 CCR5 CDK16 CDKN1B CFTR CHRNA7 CISD1 CLIC4 CPLX3 CRAT CROT CYP7A1 DGAT1 DPYSL2 ELL2 EP300 EPHX1 F2RL1 FABP1 FABP3 FABP4 FABP6 FABP7 FGF1 FGF14 FGF7 FHL1 FLVCR1 FN1 FOXO3 GLRA2 GLUL GOSR1 GRID2 GUCA2A HBP1 HCN4 HGF HK2 HMX2 HOOK2 KCNA3 KCNJ8 KCNMA1 KCNT1 KLC1 KLF15 KPNA2 KRT20 LTBP4 MAL MAP1B MBP MIF MTTP MYO6 NHERF1 NPTX1 NUCB2 NUDT4 P2RX1 PIK3R1 PITPNA PITPNC1 PLA2G10 PLIN2 PPP1R1A PRKCA PSAP PTGS2 RAB11A RAB27B RAB3A RAB7A RBP1 RHAG RIMS2 RTN4 SCN8A SEC61B SIX2 SLC1A4 SLC22A1 SLC25A15 SLC25A5 SLC26A4 SLC28A3 SLC2A1 SLC2A3 SLC32A1 SLC35A2 SLC4A4 SLC4A5 SLC6A8 SLC7A11 SNX4 SORT1 STX11 STX1A STXBP6 SURF1 SYTL4 TCIRG1 TFRC THBS1 TRIB3 TSC2 TTPA VAMP4 VDAC2 YWHAZ ZP3

Column: 12864_2017_3728_MOESM4_ESM.xlsx-Transport_of_lipids-Transport_of_lipids
Genes (17): ABCC2 ACSL1 ANXA6 CFTR CRAT CROT CYP7A1 EPHX1 FABP3 FABP4 FABP7 ID1 PITPNA PITPNC1 PLIN2 PSAP STX1A

Column: 12864_2017_3728_MOESM4_ESM.xlsx-Transport_of_lipids-Unnamed_1
Genes (25): ABCA1 ABCC2 ACSL1 ACSL6 ANXA6 APOC1 APOH CFTR CRAT CROT CYP7A1 EPHX1 FABP1 FABP3 FABP4 FABP6 FABP7 MTTP PITPNA PITPNC1 PLA2G10 PLIN2 PSAP SLC32A1 STX1A

Column: 12864_2017_3728_MOESM4_ESM.xlsx-Concentration_of_lipids-Concentration_of_lipids
Genes (59): AADAC ABCC2 ACADL ACSL1 ADRB1 AEBP1 AKR1B1 ANGPT2 ANGPTL4 ATF3 B4GALT1 BCL2L1 BSCL2 CDKN1A CDKN1B CFTR CIDEC COMT CXCL14 CYBB CYP7A1 CYSLTR2 DBI DGAT1 DGKZ DKK3 EPHX2 FABP3 FABP4 FGF7 FOXO3 GLA GPX1 HEXB HGF HPGD ID1 INHA KCNMA1 LIPA LRAT MBP MIF NR0B1 NUCB2 PCK1 PIK3R1 PITPNA PITPNB PLIN2 PON1 POR PSAP PTGS2 RBP1 SLC4A4 TGM2 TRIB1 XBP1

Column: 12864_2017_3728_MOESM4_ESM.xlsx-Concentration_of_lipids-Unnamed_1
Genes (83): AADAC ABCA1 ABCC2 ACADL ACSL1 ADRB1 AEBP1 AKR1B1 AKT3 AMACR ANGPT2 ANGPTL4 APOC1 AQP3 ATF3 B4GALT1 BCL2L1 BSCL2 CARTPT CASP8 CDKN1A CDKN1B CEBPA CFTR CIDEC COL18A1 COMT CXCL14 CYBB CYP7A1 CYSLTR2 DBI DGAT1 DGKZ DKK3 ENPP2 EPHX2 FABP1 FABP3 FABP4 FGF7 FOXO3 GLA GPX1 HADH HEXB HGF HPGD INHA KCNMA1 LIPA LIPE LRAT MBP MIF MTTP NQO1 NR0B1 NUCB2 PANK1 PCK1 PDE3B PHEX PIK3R1 PIP4K2A PITPNA PITPNB PLA2G10 PLIN2 PON1 POR PRKAB1 PSAP PTGS2 RAB7A RBP1 SLC4A4 SLC4A5 SOAT2 TGM2 TRIB1 TTPA XBP1

Column: 12864_2017_3728_MOESM4_ESM.xlsx-Metabolism_of_carbohydrates-Metabolism_of_carbohydrates
Genes (45): ACADM ADRB1 AGL AKR1B1 ALDOA ALDOB ALDOC ANGPT1 B3GALT2 B4GALT1 COL11A1 CYTL1 DCN DCXR DSE FABP3 FGF7 GFUS GLA GPC1 GPI GUSB GYG1 HBEGF HEXA HEXB HK2 ID1 LRAT MAN2B1 MIF NDST2 PCK1 PFKL PGK1 PGM1 PIK3R1 PITPNA PON1 PPIP5K1 SLC35A2 SORD TNFAIP6 TPI1 XBP1

Column: 12864_2017_3728_MOESM4_ESM.xlsx-Metabolism_of_carbohydrates-Unnamed_1
Genes (65): ACADM ADRB1 AGL AKR1B1 ALDOA ALDOB ALDOC ANGPT1 B3GALT2 B4GALT1 CEBPA CHST15 CKM COL11A1 CYTL1 DCN DCXR DSE ENPP2 ESRRG FABP3 FGF7 GCLC GFPT2 GFUS GLA GPC1 GPD1 GPI GUSB GYG1 HBEGF HEXA HEXB HK2 LIPE LRAT MAN2B1 MIF NDST2 NHERF1 NHLRC1 NQO1 PCK1 PDE3B PFKL PFKP PGK1 PGM1 PIK3R1 PIP4K2A PITPNA PLA2G10 PMM1 PON1 PPIP5K1 PYGB PYGM SLC35A2 SORD ST8SIA6 TNFAIP6 TPI1 UGP2 XBP1

Column: 12864_2017_3728_MOESM4_ESM.xlsx-Glycolysis-Glycolysis
Genes (16): ALDOA ALDOB ENO1 ENO2 ENO3 GAPDHS GLDC HK1 HK2 ID1 MIF PFKL PGK1 PGM1 SLC2A1 SLC4A4

Column: 12864_2017_3728_MOESM4_ESM.xlsx-Glycolysis-Unnamed_1
Genes (17): ALDOA ALDOB ENO1 ENO2 ENO3 GAPDHS GLDC HK1 HK2 MIF PFKL PFKP PGK1 PGM1 PTPMT1 SLC2A1 SLC4A4

Column: 12864_2017_3728_MOESM4_ESM.xlsx-IL-8_signaling-IL-8_signaling
Genes (20): AKT3 ANGPT1 ANGPT2 BCL2L1 CYBB HBEGF MAPK10 MMP2 MYL2 MYL9 NCF2 PDGFC PIK3R1 PIK3R2 PIK3R3 PRKCA PTGS2 RHOF RND3 VEGFA

Column: 12864_2017_3728_MOESM4_ESM.xlsx-IL-8_signaling-Unnamed_2
Genes (14): ANGPT1 ANGPT2 BCL2L1 CYBB HBEGF MAPK10 MMP2 MYL2 MYL9 PDGFC PIK3R1 PIK3R3 PTGS2 RHOF

Column: 12864_2017_3728_MOESM4_ESM.xlsx-PPAR_sgnaling-PPAR_Signaling
Genes (14): ACADL ACADM ACOX3 ACSL1 ACSL6 ANGPTL4 CYP7A1 DBI FABP1 FABP3 FABP4 FABP6 FABP7 PCK1

Column: 12864_2017_3728_MOESM4_ESM.xlsx-TR-RXR_Activation-TR_RXR_Activation; 12864_2017_3728_MOESM4_ESM.xlsx-TR-RXR_Activation-Unnamed_3
Genes (16): ADRB1 AKT3 COL6A3 CYP7A1 ENO1 EP300 F10 FGA NRGN PCK1 PDE3B PFKP PIK3R1 PIK3R3 SLC2A1 STRBP

Column: 12864_2017_3728_MOESM2_ESM.xlsx-Proliferation_of_cells-Proliferation_of_cells
Caption: adipogenesis were determined by using Ingenuity pathway analysis (IPA) software (Additional files 1 and **2**)  List of genes from the highlighted biological functions associated with the proliferative phase of adipogenesis determined by IPA software. (XLSX 104 kb)
Genes (159): ABCC1 ACLY ACSL6 ADORA1 ALOX12 ALOX15B ALOX5 AMH ANGPT2 ARHGDIB ARRDC3 ASPH ATP6V0D1 ATR BACH2 BCR BTG3 BUB1 CALR CAPRIN2 CASR CCL2 CD22 CD40 CD79A CD82 CD83 CDCA7 CDCA7L CDX1 CEBPD CEL CELA2A CERT1 CHEK1 CLEC11A COL2A1 COL4A3 CR2 CTNND2 CXCL1 CXCL8 CXCR3 CXCR4 DGKA DIRAS1 DNMT1 DOCK7 DOK2 DOT1L DPP4 E2F4 EIF2B1 ELAC2 ELAVL1 ETV1 EWSR1 F7 FANCD2 FCER1G FERMT1 FGF4 FOS FOXD3 GEM GNA12 GSN GUCY2C HCK HCLS1 HDGFL3 HELLS HLA-DRB1 HMGA1 HNRNPR HSPG2 ID1 IGLL1 IL34 IRF1 ITGB1 ITGB2 KHDRBS1 KITLG KLF2 LBR LIG1 LMNB1 LMNB2 LRP6 LRPAP1 LRRN1 LYL1 LYN MAPRE2 MARCKSL1 MCM3 MCM4 MCPH1 MEF2C MFSD12 MGMT MMP14 MMP9 MSH6 MST1 MYH6 NCF2 NFKBIA NOD2 NR5A2 NT5E PFKM PIK3AP1 PITPNA PLA2G1B PLAAT4 PLD1 PSAP PTCH1 PTGER1 PTGS1 PTPN11 PTPN6 PTPRC RAC2 RAPGEF1 RASSF4 RBL1 RBL2 RGS2 RSL1D1 S100A11 SELE SERTAD3 SFTPD SLK SP6 SSBP1 STK11 STK17B STK4 SWAP70 TEK TFAP4 TFPI2 THBS1 TIMP2 TIMP3 TJP1 TMPO TNFRSF11A TP73 TRAF3 TRIM25 TXNIP UHRF1 VCAN ZEB1

Column: 12864_2017_3728_MOESM2_ESM.xlsx-Proliferation_of_cells-Unnamed_1
Genes (251): ABCC1 ACLY ACSL6 ACVR2A ADORA1 AIF1 ALOX12 ALOX15B ALOX5 AMH ANGPT2 AQP4 ARHGAP24 ARHGDIB ARRDC3 ASPH ATG5 ATP6V0D1 ATR BACH2 BCR BGN BTG1 BTG3 BUB1 CALR CAPRIN2 CARD11 CASR CCL11 CCL2 CCNH CD22 CD40 CD79A CD82 CD83 CDCA7 CDCA7L CDX1 CEBPD CEL CELA2A CERT1 CFLAR CHEK1 CLDN6 CLEC11A CMKLR1 CNOT7 COL1A1 COL2A1 COL4A3 COL8A1 CR2 CRTAM CSK CTCF CTNND2 CXCL1 CXCL8 CXCR3 CXCR4 DCC DCLRE1C DGKA DIABLO DIRAS1 DNAJA2 DNMT1 DOCK7 DOK2 DOT1L DPP4 E2F4 EGR2 EIF2B1 ELAC2 ELAVL1 ELF3 ERF ERRFI1 ETS1 ETV1 EWSR1 F7 FAH FANCD2 FCER1G FERMT1 FGF4 FOS FOSB FOSL2 FOXD3 FUT9 GAS6 GEM GNA12 GSN GUCY2C HCK HCLS1 HDAC10 HDGFL3 HELLS HLA-DQA1 HLA-DRB1 HMGA1 HNRNPAB HNRNPR HNRNPU HRH3 HSPG2 HYAL2 IL34 IRF1 IRS1 ITGAD ITGB1 ITGB2 KHDRBS1 KIF20A KITLG KLF2 KLF4 KLK8 LBR LIFR LIG1 LMNB1 LMNB2 LRP6 LRPAP1 LRRN1 LY9 LYL1 LYN MAP2K6 MAP3K8 MAPRE2 MARCKSL1 MCM2 MCM3 MCM4 MCPH1 MEF2C METTL3 MFSD12 MGAT3 MGMT MMP14 MMP19 MMP9 MSH6 MST1 MYH6 NASP NCF1 NCF2 NFIX NFKBIA NOD2 NOP2 NR5A2 NT5E PAFAH1B1 PDGFA PEG10 PFKM PIK3AP1 PITPNA PLA2G1B PLAAT4 PLD1 PRF1 PRKCD PSAP PTCH1 PTGER1 PTGS1 PTGS2 PTPN11 PTPN12 PTPN6 PTPRC RAC2 RAPGEF1 RAPGEF2 RASIP1 RASSF4 RBL1 RBL2 RECQL4 RELB RGS2 RND3 RPS19 RPS6KB1 RRM2 RSL1D1 S100A11 SAA1 SCUBE3 SELE SELL SERTAD3 SET SFRP1 SFTPD SH3BP2 SLIT2 SLK SOCS1 SOX10 SP6 SPOCK1 SSBP1 STK11 STK17B STK4 SULF1 SWAP70 TAF9 TBC1D8 TBX3 TEK TERT TFAP4 TFPI2 TGM2 THBS1 TIMP2 TIMP3 TJP1 TMPO TNFAIP3 TNFRSF11A TP73 TRAF3 TRAF5 TRIM25 TRPV1 TRPV2 TXNIP UHRF1 UHRF2 USP2 VCAN VWF ZEB1

Column: 12864_2017_3728_MOESM2_ESM.xlsx-Cell_quantity_of_cells-Cell_quantity_of_cells
Genes (108): AIPL1 ALOX5 ANGPT2 ARHGDIB BACH2 BCR BUB1 C6 CALR CCL2 CD22 CD40 CD79A CD83 CDX1 CLEC11A COL4A3 CR2 CTSK CXCL1 CXCL8 CXCR3 CXCR4 DFFB DGKA DIDO1 DMRT1 DNMT1 DOK2 DOT1L E2F4 ELAVL1 ENTPD1 EXO1 FANCD2 FCER1G FGF4 FOS GDA GNA12 GSN HCK HCLS1 HELLS HLA-DRB1 HSPG2 ID1 IGLL1 IRF1 ITGB1 ITGB2 KITLG KLF2 LDLR LIG1 LMNB1 LMNB2 LRP6 LYL1 LYN MBL2 MCPH1 MEF2C MGMT MMP14 MMP9 MSH2 MST1 MYO7A NFKBIA NOD2 NT5E PFKM PIK3AP1 PITPNA PLAAT4 PLEK PSAP PTPN11 PTPN22 PTPN6 PTPRC RAC2 RAD18 RBL1 RBL2 S100A11 SELE SERPING1 SFTPD SLC4A4 STEAP4 STK11 STK17B STK4 SWAP70 TEK THBS1 TIMP2 TIMP3 TMPO TNFRSF11A TP73 TRAF3 TXNIP UHRF1 ZC3H12A ZEB1

Column: 12864_2017_3728_MOESM2_ESM.xlsx-Cell_quantity_of_cells-Unnamed_1
Genes (157): ACVR2A AIPL1 ALOX5 ANGPT2 ARHGDIB ATG5 ATP7A BACH2 BCR BGN BSCL2 BUB1 C6 CALR CARD11 CCL11 CCL2 CD22 CD40 CD79A CD83 CDX1 CFLAR CLEC11A CMKLR1 CNOT7 COL1A1 COL4A3 CR2 CRTAM CTSK CXCL1 CXCL8 CXCR3 CXCR4 DCC DCLRE1C DFFB DGKA DIABLO DIDO1 DMRT1 DNMT1 DOK2 DOT1L E2F4 EGR2 ELAVL1 ENTPD1 ERRFI1 ETS1 EXO1 FANCD2 FCER1G FERMT3 FGF4 FOS FOSB FOSL2 GALNT1 GDA GNA12 GSN HCK HCLS1 HELLS HLA-DQA1 HLA-DRB1 HSPG2 HYAL2 IRF1 IRS1 ITGAD ITGB1 ITGB2 KCNJ10 KITLG KLF2 KLF4 LDLR LIFR LIG1 LMNB1 LMNB2 LRP6 LYL1 LYN MAP3K8 MBL2 MCPH1 MEF2C MGAT3 MGMT MMP14 MMP9 MSH2 MST1 MYO7A NFKBIA NOD2 NT5E PAFAH1B1 PDGFA PFKM PIK3AP1 PITPNA PLAAT4 PLEK PRF1 PRKCD PROS1 PSAP PTGS2 PTPN11 PTPN12 PTPN22 PTPN6 PTPRC RAC2 RAD18 RAPGEF2 RBL1 RBL2 RELB RPS19 S100A11 SELE SELL SELPLG SERPING1 SFTPD SH3BP2 SLC4A4 SOCS1 ST3GAL4 STEAP4 STK11 STK17B STK4 SUN1 SWAP70 TEK TERT TGM2 THBS1 TIMP2 TIMP3 TMPO TNFAIP3 TNFRSF11A TP73 TRAF3 TXNIP UHRF1 VWF ZC3H12A ZEB1

Column: 12864_2017_3728_MOESM2_ESM.xlsx-Cell_movement_of_leucocyte-Cell_movement_of_leucocyte
Genes (58): ABCC1 ADORA1 ALOX5 ANGPT2 C6 CALR CAPG CASR CCL2 CCL8 CD22 CD40 CD93 CLEC11A CLEC4M COL4A3 CR2 CXCL1 CXCL8 CXCR3 CXCR4 DPP4 EGFL7 F7 FCER1G GNA12 GSN HCK HCLS1 ID1 ITGB1 ITGB2 KITLG KLF2 LCP1 LDLR LYN MMP14 MMP9 MST1 MYLK MYO1F NFKBIA NOD2 NT5E PLA2G1B PTPN6 PTPRC RAC2 RAPGEF1 SELE SERPING1 SFTPD SWAP70 THBS1 TIMP2 TIMP3 ZC3H12A

Column: 12864_2017_3728_MOESM2_ESM.xlsx-Cell_movement_of_leucocyte-Unnamed_1
Genes (85): ABCC1 ADORA1 AIF1 ALOX5 ANGPT2 BGN C6 CALR CAPG CASR CCL11 CCL2 CCL8 CD22 CD40 CD93 CLEC11A CLEC4M CMKLR1 COL1A1 COL4A3 CR2 CSK CXCL1 CXCL8 CXCR3 CXCR4 DEK DPP4 EGFL7 ETS1 F7 FCER1G FERMT3 GALNT1 GNA12 GSN HCK HCLS1 HRH3 ITGAD ITGB1 ITGB2 KITLG KLF2 LCP1 LDLR LYN MMP14 MMP9 MST1 MYLK MYO1F NCF1 NFKBIA NOD2 NT5E PAFAH1B1 PLA2G1B PRF1 PRKCD PTGS2 PTPN6 PTPRC RAC2 RAPGEF1 RPS19 SAA1 SELE SELL SELPLG SERPING1 SFRP1 SFTPD SLIT2 SOCS1 SWAP70 TGM2 THBS1 TIMP2 TIMP3 TNFAIP3 TRPV1 TRPV2 ZC3H12A

Column: 12864_2017_3728_MOESM2_ESM.xlsx-Morphology_of_conective_tissue-Morphology_of_conective_tissue
Genes (32): ACP5 ATP6V0C CEBPD COL11A2 COL2A1 CTSK DIDO1 DMRT1 E2F4 GSN HRC HSPG2 ID1 KLF2 LDLR LIG1 LMO2 LTBP2 LYN MMP14 PITPNA PSAP PTPN6 PTPRC RAC2 RBL1 RBL2 SFTPD SP6 STEAP4 TEK ZC3H12A

Column: 12864_2017_3728_MOESM2_ESM.xlsx-Morphology_of_conective_tissue-Unnamed_1
Genes (47): ACP5 ACVR2A ATP6V0C BGN BSCL2 CEBPD CFLAR COL11A2 COL1A1 COL2A1 CTSK DIDO1 DMRT1 E2F4 ERRFI1 FOSL2 GSN HRC HSPG2 IRS1 KLF2 LDLR LIG1 LMO2 LTBP2 LYN MMP14 MMP19 NFIX PDGFA PITPNA POFUT1 PSAP PTPN6 PTPRC RAC2 RAPGEF2 RBL1 RBL2 RELB SFTPD SP6 STEAP4 TEK TERT VWF ZC3H12A

Column: 12864_2017_3728_MOESM2_ESM.xlsx-IL-8_signaling-IL-8_signaling
Genes (18): ANGPT2 CR2 CXCL1 CXCL8 FOS GNA12 GNB5 GNG3 ITGB2 MMP9 NCF2 PLD1 PRKCD PTGS2 RAC2 RND3 RPS6KB1 TEK

Column: 12864_2017_3728_MOESM2_ESM.xlsx-IL-8_signaling-Unnamed_2
Genes (13): ANGPT2 CR2 CXCL1 CXCL8 FOS GNA12 GNB5 ITGB2 MMP9 NCF2 PLD1 RAC2 TEK

Column: 12864_2017_3728_MOESM2_ESM.xlsx-upstream_analysis_day_3_or_day-Â_2000-2013_Ingenuity_Systems_Inc_All_rights_reserved
Genes (629): ABCB4 ABCC1 ACKR1 ACKR3 ACOX1 ACSL4 ACVRL1 ADAM19 ADAMTS5 ADAMTSL4 ADIPOQ ADM2 ADORA2A AFP AGA AGER AGO2 AGRP AGT AGTR2 AKAP13 ALB AMH ANGPT1 ANGPT2 ANKS1A ANXA1 APC APLN APOE APP AR ARHGEF17 ARNT2 ASB9 ASGR1 ASPN ATN1 ATP8A2 B4GALNT2 BAX BCL2 BGN BIRC5 BMP2 BMP4 BMPR1B BMX BNIP3L BRAF BRD2 BTC C3AR1 C5 C7 C9 CALCA CAMP CASP1 CASQ2 CAT CBS CBX3 CCL11 CCL13 CCL3 CCL5 CCN1 CCN2 CCND1 CCR1 CD14 CD151 CD24 CD28 CD40 CD40LG CD44 CD70 CDK9 CDX1 CEACAM1 CEBPA CEBPB CEBPE CFTR CGA CHRM1 CHUK CLDN9 CLU CNR1 CNTF COL18A1 COL1A1 COL4A3 CREB3 CREBBP CSF1 CSF1R CSF2 CSF3 CSK CTF1 CTNNB1 CTSS CXCL11 CXCL12 CXCL8 CXCR1 CYLD CYP1A1 DACH1 DCN DCSTAMP DDR1 DEPDC1 DFFA DGKH DICER1 DIRAS3 DMD DNAH8 DNTTIP1 DOCK8 DTNA DUSP1 DYSF E2F1 E2F2 E2F3 E2F4 EDN1 EDN2 EDNRA EFNB1 EGF EGFR EGR1 EHD1 EID1 EIF4EBP1 ELAVL1 ELF2 ELF3 ELF4 ELK1 ENO1 EP300 EPAS1 EPHA2 EPHB1 EPO ERBB2 ERBB3 ERC1 ERG ESR1 ESR2 ETV4 EWSR1 F10 F2 F2R F2RL1 F7 FAS FASLG FGF1 FGF14 FGF2 FGFR1 FKBP8 FLNA FLT3LG FN1 FOS FOSL1 FOXC1 FOXC2 FOXO1 FRZB FSHB FUT7 FUT8 FXN GABARAP GABBR1 GAST GATA2 GATA4 GDNF GFI1 GFRA2 GHRH GLIS2 GNA13 GNAQ GNRH1 GPR132 GRHL2 GRP GSK3B GUSB HABP2 HBEGF HDAC1 HDAC10 HDAC2 HDAC3 HDAC4 HGF HIF1A HMGB1 HMOX1 HNF4A HNRNPD HOXA10 HOXD10 HPSE HRAS HRG HSP90B1 HSPB2 HSPB3 HSPB6 HSPG2 HTT ID3 IFI16 IFNA2 IFNB1 IFNE IFNG IFNK IFNW1 IFT57 IGFBP7 IKBKB IKBKE IKBKG IKZF1 IKZF4 IL10 IL10RB IL11 IL12B IL13 IL15 IL17A IL17F IL17RA IL18 IL19 IL1A IL1B IL1R1 IL1RN IL2 IL20 IL21 IL27 IL2RB IL3 IL36B IL4 IL5 IL6 IL6R IL7 INSIG1 INSR IRAK4 IRF6 ITGA1 ITGA4 ITGA5 ITGAV ITGB1 ITGB3 JAK2 JUN JUNB KAT5 KCNIP3 KDM5A KDM7A KDR KHSRP KIFAP3 KIT KITLG KLF2 KLF4 KNG1 KRAS KRT71 KSR2 LAMA2 LAMA5 LDLR LEP LEPR LIF LILRA2 LILRB1 LIMS1 LIMS2 LIN7A LIN7B LIPE LMX1B LPAR1 LPL LRP1 LTB4R LY96 LYL1 MAP2K1 MAP2K3 MAP2K4 MAP2K5 MAP2K6 MAP3K14 MAP3K3 MAP3K7 MAP7 MAPK1 MAPK10 MAPK11 MAPK14 MAPK3 MAPK8 MAPK9 MAPKAPK2 MAPKAPK5 MAT1A MBD2 MBD4 MEF2A MEF2B MEF2C MEOX2 MIF MITF MMP2 MMP9 MSX1 MTF2 MXD1 MYC MYD88 MYF5 MYLIP MYOCD MYOD1 MYOG NACA NANOG NCAM1 NCF2 NDP NFATC1 NFATC2 NFATC3 NFATC4 NFIX NFKB1 NFKB2 NFKBIA NFKBIB NFKBIE NFYB NGF NKX2-1 NKX2-3 NKX3-1 NLRP3 NMI NOD2 NOS3 NOTCH1 NPS NQO1 NQO2 NR1H3 NR4A1 NR4A2 NR5A2 NRG1 NTF3 NTN1 NTS NUAK1 NUP107 NUPR1 ORC2 ORC4 ORMDL3 OSCAR OSM OXT PAFAH1B2 PAFAH1B3 PAK1 PARP1 PARVA PAX3 PAX5 PDE1A PDE4D PDGFB PDGFD PEA15 PGF PHLPP2 PI3 PIAS2 PITPNA PLA2G10 PLA2G2A PLG POMC POU2F1 POU5F1 PPARG PPME1 PPP1R3A PPRC1 PPY PRG3 PRKAA1 PRKAA2 PRKAG3 PRKCA PRKCD PRKCZ PRKG1 PROC PROCR PROK1 PROK2 PRR13 PRTN3 PSMB4 PSMB7 PSMD8 PTAFR PTGDS PTGER1 PTGER2 PTGER4 PTGFR PTGS1 PTGS2 PTH PTHLH PTK2 PTK2B PTPA PTPN1 PTPN6 PTPRCAP PTX3 PYCARD RAB23 RAB5B RAC1 RAF1 RAMP3 RANBP9 RARB RB1 RBL1 RBL2 RCAN1 RECQL RECQL4 REL RELA RELB RET RETN RGS11 RGS7 RGS9 RHO RHOJ RIGI RNF19A RPE65 RRM2 RTKN RUVBL1 RUVBL2 S100A4 S100A6 SCGB1A1 SCN7A SDC1 SELP SELPLG SERPINF1 SESN2 SF1 SFTPD SGPP1 SHH SHOX SIM1 SIN3A SLC1A2 SLC22A16 SMAD2 SMAD3 SMAD7 SMARCD3 SNAI1 SNAI2 SOAT1 SOCS1 SOX15 SOX2 SOX5 SOX6 SOX9 SP1 SP2 SP3 SPARC SPI1 SPRY2 SPTBN1 SRC SRF STAT1 STAT3 STAT5A STAT6 STK40 SULF1 SUMO3 SYMPK TAB1 TAB2 TAC1 TAF9 TAX1BP3 TBK1 TBXT TCF3 TERT TF TFAP2A TFF1 TFF3 TGFA TGFB1 TGFB2 TGFB3 THBS4 TICAM1 TIMP1 TIRAP TLR2 TLR3 TLR4 TLR7 TMEM123 TMEM9B TNF TNFAIP2 TNFAIP3 TNFRSF12A TNFRSF18 TNFRSF1A TNFRSF1B TNFRSF9 TNFSF10 TNFSF11 TNFSF12 TNFSF13 TNFSF13B TNIP2 TP53 TPSD1 TRA TRADD TRAF2 TRAF6 TRB TRD TREM1 TRIM8 TRPV1 TRPV4 TRRAP TSLP TWIST1 TXN TYMP TYROBP UBP1 UXT VAMP3 VCL VEGFA VEGFC VIP VPS18 VTN WNT3A WNT5A WNT5B WT1 WWOX WWP2 XDH XIAP XPA XRCC1 YY1 YY2 ZBTB17 ZBTB20 ZBTB7B ZMPSTE24 ZNF219 ZYX
